Source: Rummagene, which extracts columns of genes from supplementary tables. Genes are given as human symbols even where the study used another organism, and not in the table's order.

Genes (10): ADRA1D, AKR1C1, CACNA2D3, CPAMD8, FABP6, ICOSLG, KRI1, PPP5C, USP34, WWP2
Column: v1.xml-Table_1-Unnamed_1

Paper: PMC5152582
